Source: Rummagene, which extracts columns of genes from supplementary tables. Genes are given as human symbols even where the study used another organism, and not in the table's order.

Genes (6): HDHD5 SEMA6B BEX2 CECR2 PIGA MTA1
Column: ijms-23-11852.nxml--GeneID
Caption: (Table 1). A total of 14 fragments were identified using this method for P2 (**Table 2**)  Fragments associated with the relapse condition for P2. Fragments with a Pearson’s correlation coefficient of at least 0.9 and a mean methylation difference between the “relapse” and “recovery” time points of at least 15% are shown. The table describes the location of each fragment and the gene id if appropriate. It lists any overlapping regulatory elements (promoters/enhancers) recorded in Genehancer and the gene id associated with clusters of regulatory interaction determined using UCSC genome browser. Additionally, the table shows the methylation percent recorded for each time point (P2-a–P2-e) at each fragment with the relapse time point italicised. Fragments hypermethylated in the relapse condition are shown in boldSEMA6BPIGACECR5MTA1CECR2BEX2-

Paper: PMC9570248
